Paper: PMC11649567 (part 1 of 5)
Source: Rummagene, which extracts columns of genes from supplementary tables. Genes are given as human symbols even where the study used another organism, and not in the table's order.

Column: 41380_2024_2719_MOESM3_ESM.xlsx-4_Overlap_Brain_Regions-Overlap_all_regions
Genes (111): ACADVL, ADAMTSL4, ADIRF, ADRM1, ALDH1L1, ANGPTL4, ANXA2, ARRDC3, BCAP31, BCL2L1, BSG, C1QL1, C1orf54, CCL2, CDKN1A, CEBPD, CHLSN, CHST3, CITED4, CLU, COL4A1, COL7A1, COMT, COPZ2, CP, CRISPLD2, DCXR, DTNA, EDN1, EMP1, EMP3, ENPEP, EVA1C, FKBP5, FSTL3, GADD45A, GADD45B, GCHFR, GFAP, GPRC5C, GPX3, GRM4, HELZ2, HMGB2, HMGN2, HYAL2, IFITM1, IFITM3, IGFBP4, IGFBP7, IGSF9B, IL17RC, IL1R2, ITGA5, ITGB4, ITPKC, JARID2, KCNK10, LMNA, MAD2L2, MAP3K6, MAPKAPK2, MCL1, MDK, MFHAS1, MSN, MT1A, MT1G, MT1X, MT2A, NOL3, ODC1, OTOS, OXCT2, P4HB, PBXIP1, PDPR, PEX6, PHLDA3, PLCD4, PODXL2, RASSF4, RHOB, RNF40, ROBO3, S100A16, S100A6, S100A8, SAMD4B, SAT1, SDSL, SERPINA3, SERPING1, SERTAD1, SGSH, SHC1, SHISA5, SLC6A8, SLC7A2, SMOX, SOD2, TFCP2L1, TGFBI, TIMP1, TMBIM1, TMEM54, TNFRSF1A, TRIM47, VAMP5, ZBTB16, ZNF395

Column: 41380_2024_2719_MOESM3_ESM.xlsx-9_PFC_String_nodes-node
Genes (1927): A2M, A4GALT, AACS, AAMP, ABCA12, ABCC12, ABCD1, ABCD4, ABCG2, ABHD12, ABHD12B, ABHD15, ABHD2, ABHD4, ABL2, ACAA1, ACAA2, ACACB, ACADS, ACADVL, ACAP1, ACHE, ACKR1, ACO1, ACOX3, ACP2, ACSL5, ACTA1, ACTB, ACTG1, ACVR1B, ACVR2B, ACVRL1, ADAM19, ADAM9, ADAMTS5, ADAMTS9, ADAMTSL4, ADAR, ADCY2, ADCY3, ADCY7, ADCYAP1, ADCYAP1R1, ADD1, ADGRG1, ADHFE1, ADIRF, ADM, ADO, ADPRHL1, ADRA1A, ADRB1, ADRM1, AFAP1L2, AFDN, AGFG2, AGPAT2, AGPAT3, AGT, AGTRAP, AHCTF1, AHCYL1, AHDC1, AIFM2, AK8, AKAP13, AKAP8, AKAP8L, AKR1C2, AKR1E2, ALCAM, ALDH1A1, ALDH1L1, ALDH3A2, ALDH4A1, ALDH9A1, ALG1, ALKBH3, ALOX12B, ALOXE3, ALPL, AMY2B, ANAPC7, ANGPTL2, ANGPTL4, ANKRD16, ANKRD31, ANKRD33B, ANKRD54, ANKRD55, ANLN, ANXA2, AOAH, AP1S1, AP1S2, AP2A1, AP2B1, APBB2, APLNR, APOC1, APOL1, APOL6, AQP4, AR, ARAP3, ARF1, ARFRP1, ARHGAP22, ARHGAP26, ARHGEF17, ARHGEF25, ARHGEF3, ARID5A, ARID5B, ARNT2, ARPP19, ARRDC3, ARSG, ARSJ, ART3, ASAP3, ASB3, ASCL1, ASIC2, ASIC3, ASTN1, ATAT1, ATF5, ATG13, ATG9A, ATIC, ATN1, ATOH8, ATOX1, ATP10B, ATP1B2, ATP2B4, ATP6AP1, ATP6V0A1, ATP7B, ATXN1L, AURKC, AVL9, AVPI1, AZGP1, B3GAT3, B3GNT9, B4GALT3, B4GALT4, BAG3, BAIAP2, BAP1, BARD1, BBS10, BBS2, BCAP31, BCAR3, BCHE, BCL2, BCL2A1, BCL2L1, BCL2L13, BCL6, BCL7A, BCL9, BCR, BDKRB2, BEND6, BEND7, BEST3, BET1L, BHLHE22, BHMT2, BIN3, BIRC3, BLCAP, BLNK, BLOC1S3, BMP8A, BOC, BRD4, BRF1, BRF2, BRPF1, BSDC1, BSG, BTBD6, BTN2A2, C10orf105, C10orf88, C11orf71, C11orf91, C12orf75, C12orf76, C14orf119, C16orf86, C16orf89, C17orf107, C1D, C1QB, C1QC, C1QL1, C1QL3, C1R, C1S, C1orf115, C1orf159, C1orf54, C21orf91, C2CD2, C2orf72, C3orf70, C4orf33, C5AR1, C6orf89, C7, C7orf25, C8orf58, CA11, CA12, CA14, CA2, CAAP1, CABLES1, CACHD1, CACNA1C, CACNA1S, CACNA2D3, CADM1, CADM3, CALCOCO2, CALY, CAMK1G, CAMK2D, CAMK4, CAMKK1, CAPG, CAPN3, CAPN5, CARD11, CARD19, CARM1, CARMIL2, CARTPT, CASKIN2, CASZ1, CAV1, CBFB, CBLN1, CBX4, CBX7, CCDC110, CCDC125, CCDC141, CCDC160, CCDC3, CCDC50, CCDC6, CCDC88C, CCDC90B, CCL2, CCNB3, CCND1, CCND3, CCNE2, CCNF, CD109, CD151, CD163, CD24, CD40, CD44, CD81, CD83, CD93, CD99L2, CDC25A, CDC42BPB, CDC7, CDCA7L, CDH18, CDH3, CDH5, CDHR1, CDK11B, CDK2, CDK2AP1, CDK9, CDKN1A, CDYL2, CEACAM19, CEBPB, CEBPD, CELF6, CES4A, CETP, CFAP184, CFAP52, CFAP58, CFAP68, CFTR, CHAF1B, CHD2, CHDH, CHERP, CHI3L1, CHI3L2, CHID1, CHLSN, CHML, CHMP1A, CHPF, CHRDL1, CHRNA7, CHST1, CHST11, CHST15, CHST3, CHSY1, CHTF8, CIB2, CIRBP, CITED4, CKAP4, CLASP1, CLCA4, CLDN15, CLDN20, CLDN5, CLEC16A, CLEC2D, CLEC7A, CLIP1, CLK1, CLK4, CLMP, CLPTM1, CLSTN1, CLSTN2, CLU, CLUH, CLXN, CMIP, CMPK2, CMTM8, CMTR2, CNN3, CNOT12, CNTN4, CNTNAP3, CNTNAP4, COBLL1, COL20A1, COL23A1, COL4A1, COL4A2, COL6A1, COL7A1, COL9A1, COMMD10, COMMD8, COMT, COPS7A, COPZ2, COQ2, CORO1C, CORT, COTL1, CP, CPE, CPED1, CPNE1, CPNE3, CPNE5, CPNE7, CPSF4, CPSF7, CPVL, CPZ, CREB1, CREB3L1, CRH, CRIM1, CRISPLD1, CRISPLD2, CRY2, CRYZL1, CSF3, CSGALNACT1, CSNK2A2, CSRNP1, CSRNP2, CST7, CSTB, CTDNEP1, CTIF, CTSA, CTSD, CTSH, CTSZ, CXCL12, CXCL14, CYB5R1, CYB5R3, CYFIP2, CYGB, CYP11A1, CYP3A43, CYP4Z1, CYSLTR1, CYYR1, DAG1, DAGLB, DAPK1, DAPK3, DCAF12, DCBLD1, DCDC1, DCP1A, DCTN5, DCXR, DDB1, DDI2, DDR1, DDX28, DDX41, DDX42, DDX6, DEAF1, DENND2B, DEPDC7, DGCR2, DGKD, DGKG, DGKQ, DHRS3, DHX38, DIO3, DIRAS3, DISP2, DKK3, DLST, DMGDH, DMKN, DMTN, DNAH9, DNAJA4, DNAJB1, DNAJC13, DNAJC15, DNAJC5, DNASE1L1, DNM1, DNMBP, DNMT3B, DNPEP, DOC2A, DOCK10, DOCK3, DORIP1, DPP6, DPYS, DPYSL5, DRAM1, DRC2, DRD4, DRD5, DTNA, DUOX1, DUSP14, DUSP15, DUSP26, DUSP5, DYRK3, DYSF, DZIP1, EARS2, ECE1, ECHDC3, ECI2, ECT2, EDC4, EDIL3, EDN1, EDN3, EEF1D, EEF1E1, EEF2K, EEPD1, EFHD2, EFNA5, EFTUD2, EGR4, EHD3, EIF1, EIF1AD, EIF2AK2, EIF2AK3, EIF4EBP2, EIF4ENIF1, ELK1, ELMO2, ELOVL3, EMCN, EMD, EMILIN3, EML3, EMP1, EMP3, ENDOU, ENGASE, ENO1, ENOPH1, ENPEP, ENPP2, ENPP6, ENTPD1, ENTPD6, ENTREP2, EPB41L2, EPCAM, EPHA2, EPHX1, EPS15L1, ERAL1, ERBB2, ERGIC3, ERMP1, ERO1B, ERRFI1, ESRRG, ETNK1, ETNPPL, ETV3, EVA1C, EVI2A, EXO1, EXOC8, EXPH5, EXT1, EXTL2, EXTL3, EYA4, F11R, F12, F13A1, F2R, F2RL1, F3, FA2H, FABP5, FADS3, FAHD2B, FAIM2, FAM107A, FAM167A, FAM184A, FAM20C, FAM219A, FAM78A, FAR1, FARP1, FAS, FBLN5, FBN3, FBXL14, FBXO15, FBXO17, FBXO21, FBXO31, FBXW4, FCGR1A, FCHSD1, FCHSD2, FGF2, FGFR1, FHIP1A, FHL1, FHL3, FILIP1L, FKBP11, FKBP5, FKRP, FLI1, FLOT1, FLT4, FLYWCH1, FMNL2, FMNL3, FNDC3B, FNDC9, FNTA, FOSB, FOSL1, FOSL2, FOXJ2, FOXN2, FOXO3, FOXQ1, FPGS, FPR1, FPR2, FPR3, FREM1, FREM3, FRK, FRMPD2, FSTL3, FTH1, FTL, FURIN, FXYD6, FYN, FZD5, FZD6, FZD7, GABRB1, GABRE, GADD45A, GADD45B, GADD45G, GAL3ST4, GALK1, GALNT16, GALNT18, GAN, GAR1, GASK1A, GBF1, GBP4, GCC1, GCDH, GCHFR, GCK, GCNT2, GDE1, GDF10, GEMIN4, GET4, GFAP, GFOD1, GFPT2, GFRA1, GGA2, GGT5, GGT7, GID8, GIN1, GIT1, GJA4, GJB1, GJC1, GLA, GLCE, GLP2R, GLRX, GLTP, GMNN, GMPR, GNA12, GNA14, GNAI2, GNB1L, GNB2, GOLGA3, GOLT1A, GPATCH3, GPCPD1, GPI, GPN2, GPR107, GPR150, GPR27, GPR35, GPR4, GPR68, GPR75, GPR85, GPR88, GPRC5A, GPRC5C, GPRIN1, GPX3, GRAMD1C, GREM1, GRIA1, GRID2IP, GRIK1, GRIPAP1, GRM4, GRM5, GRM8, GTF2E1, GTF2F1, GTF2IRD1, GTF3C1, GTPBP1, GULP1, GXYLT2, GYG1, H1-0, H2AC20, H2AC21, H2AC6, H2AJ, H2AX, H3C4, H3C7, H6PD, HABP4, HAPLN1, HARS2, HCN4, HCRTR2, HCST, HDAC3, HDAC7, HDAC9, HDHD2, HELQ, HELZ2, HEMGN, HEPACAM, HERC5, HEY2, HEYL, HGS, HHATL, HIF1AN, HIF3A, HILPDA, HLA-B, HLTF, HM13, HMCES, HMCN1, HMGB2, HMGB3, HMGN2, HMOX1, HNMT, HOMER3, HOXD1, HPGD, HS3ST2, HS3ST4, HSD11B1, HSDL2, HSF1, HSF4, HSPA6, HSPB1, HSPB8, HTR5A, HYAL2, ICAM1, ICAM5, IDS, IFFO2, IFI27L1, IFI35, IFI6, IFITM1, IFITM2, IFITM3, IFT54, IGDCC4, IGF2R, IGFBP4, IGFBP7, IGFBPL1, IGFL2, IGSF9B, IKBKB, IL11, IL12RB2, IL17RB, IL17RC, IL18R1, IL1B, IL1R1, IL1R2, IL33R, IL36R, IL4R, ILKAP, ILRUN, IMPDH2, IMPG1, INAFM1, INHA, INHBA, INSIG1, INSYN2A, INTS10, IP6K1, IPPK, IQGAP3, IRAG1, IRAK3, IRF1, IRF2BPL, IRF9, IRS2, ISG15, ISG20L2, ISLR, ISLR2, ITGA5, ITGAL, ITGB3, ITGB4, ITIH5, ITM2A, ITM2C, ITPKB, ITPKC, IVD, IVNS1ABP, JADE3, JAK3, JAM2, JARID2, JKAMP, JPH4, JUN, KANK4, KCNG2, KCNJ10, KCNJ14, KCNJ16, KCNK10, KCNK6, KCNMB4, KCNN3, KCNQ3, KCTD10, KCTD13, KCTD2, KDELR1, KDELR3, KDM4B, KDM5A, KDM5C, KIAA0040, KIAA0319, KIAA0319L, KIAA0513, KIAA1614, KIAA2013, KIF15, KIF19, KIF25, KISS1R, KIT, KLF11, KLHDC1, KLHDC4, KLHL36, KLHL4, KLHL5, KLK10, KLK6, KLK7, KLKB1, KMO, KNCN, KPNA6, KRABD4, KTI12, LACTB2, LAMA5, LAMC1, LANCL3, LARP7, LATS2, LAYN, LDAH, LDHC, LDHD, LDOC1, LEF1, LETM2, LETMD1, LGI3, LGI4, LHFPL1, LHFPL4, LIMK2, LIPA, LIPC, LMAN2, LMF1, LMNA, LMNB1, LONRF3, LOXL2, LPAR6, LPIN1, LPIN3, LPL, LRG1, LRP10, LRP2, LRPAP1, LRRC10B, LRRC17, LRRC39, LRRC3B, LRRC8A, LRRC8C, LRTOMT, LSM10, LTB4R, LTBP3, LTBR, LUM, LY6H, LYAR, LYPD6, LYRM9, LZIC, LZTS3, MACROH2A1, MAD2L2, MAGEL2, MAGI2, MAMLD1, MANEA, MAOA, MAOB, MAP1S, MAP2K3, MAP2K5, MAP3K1, MAP3K3, MAP3K4, MAP3K6, MAP6D1, MAPK3, MAPK4, MAPK8IP3, MAPKAPK2, MAPRE3, MARK4, MATN3, MBD1, MBOAT1, MBTPS1, MC1R, MCCC2, MCHR2, MCL1, MCM3AP, MCTP1, MDC1, MDFIC, MDK, ME3, MED24, MED29, MEGF11, MEP1B, MERTK, METAP1D, METRNL, METTL4, MEX3A, MFHAS1, MGAM, MGST1, MICAL2, MICU2, MID1, MIDEAS, MIDN, MIIP, MKI67, MKLN1, MKNK2, MKRN2, MMD2, MMP19, MMP24, MMP9, MOCS1, MOSPD2, MPC1, MPHOSPH9, MPP3, MPPED2, MPZL2, MR1, MRAS, MSC, MSI2, MSN, MT1A, MT1E, MT1G, MT1M, MT1X, MT2A, MT3, MTA2, MTCL2, MTHFD2, MTMR1, MTMR3, MTSS1, MUC1, MUC20, MX2, MXD1, MYBBP1A, MYBPHL, MYC, MYCT1, MYLK4, MYO1B, MYO1D, MYO1G, MYOZ2, MYRIP, N4BP1, NAAA, NAGPA, NAMPT, NARS2, NAT10, NAXD, NCAM1, NCDN, NCF2, NDUFB4, NDUFS5, NEBL, NECAP2, NECTIN2, NEDD4L, NEDD9, NEK2, NEK5, NEK6, NELFB, NFASC, NFE2L1, NHLH2, NID1, NIM1K, NIPSNAP3A, NISCH, NLE1, NLGN2, NME5, NMNAT2, NMT1, NNMT, NOA1, NOCT, NOL11, NOL3, NOMO2, NOP14, NOP58, NOS1AP, NOSTRIN, NOTCH2, NOX4, NPAS4, NPDC1, NPEPL1, NPL, NPLOC4, NPNT, NPPC, NPTX1, NPTX2, NPY5R, NR3C1, NRAP, NRP1, NRSN1, NSFL1C, NSMCE4A, NT5C3B, NT5DC1, NT5DC3, NTN5, NTRK2, NTSR2, NUDCD3, NUDT11, NUDT12, NUDT16, NUDT17, NUDT5, NUFIP2, NUP188, NUP210L, NUP85, NUPR1, NXN, OAF, OAS1, OAS3, ODAD3, ODC1, OGA, OGDH, OGFOD3, OMG, OPHN1, OR2L2, ORMDL3, OSMR, OSTN, OTOGL, OTOS, OTUD3, OVCH1, OXCT2, OXGR1, OXTR, P2RY13, P2RY2, P3H4, P4HA2, P4HB, PABPC4, PACC1, PACS1, PAK5, PARD3, PARL, PARP12, PARP9, PARVB, PBXIP1, PCBD1, PCBP2, PCBP3, PCCB, PCDH1, PCDH11X, PCDHGA1, PCDHGA2, PCDHGA3, PCDHGA4, PCDHGA9, PCK2, PCNX3, PCSK6, PCSK7, PCTP, PDE11A, PDE12, PDE3B, PDGFD, PDK4, PDLIM1, PDLIM4, PDPR, PDXK, PDYN, PEA15, PECAM1, PER1, PEX11A, PEX6, PFKFB4, PGAP3, PGM5, PGS1, PHC2, PHF19, PHLDA3, PI15, PI4KB, PIANP, PID1, PIEZO2, PIGP, PIGS, PIGZ, PIK3C2G, PIK3IP1, PIM1, PIM2, PIM3, PIP5K1A, PIP5K1B, PITPNC1, PKD2L1, PKIA, PKN1, PKP1, PLA1A, PLA2G15, PLA2G4A, PLA2G4C, PLAAT1, PLAAT4, PLAGL2, PLCD1, PLCD3, PLCD4, PLCE1, PLCXD2, PLD1, PLD5, PLEC, PLEKHM3, PLEKHO1, PLIN2, PLIN5, PLOD1, PLOD2, PLP1, PLS1, PLS3, PLSCR1, PLSCR4, PLTP, PLXNB2, PMAIP1, PML, PMM2, PMP2, PMPCA, PMVK, PNCK, PNMA6A, PNP, PNPLA2, PNPLA4, PNPLA5, PODXL2, POLR1D, POLR2M, POLR3A, POLR3B, POMGNT2, POPDC1, PPDPF, PPEF1, PPFIBP2, PPM1J, PPM1K, PPM1M, PPP1R13B, PPP1R15A, PPP1R1B, PPP1R26, PPP2R1A, PPP2R5B, PRCC, PRCP, PRDM8, PRELP, PRICKLE2, PRIM2, PRKAG2, PRKAR1B, PRKD1, PRKX, PRLHR, PROCA1, PRODH, PROKR2, PROM1, PRPF19, PRPF31, PRR5L, PRSS35, PRX, PSAP, PSMD2, PSMD4, PSME4, PSMF1, PTCHD1, PTDSS1, PTGER3, PTGS2, PTH1R, PTK2B, PTP4A3, PTPMT1, PTPN1, PTPN18, PTPN3, PTPN5, PTPN7, PTPN9, PTPRB, PTPRN, PTPRQ, PTPRT, PTPRU, PTTG1IP, PURB, PUS10, PVR, PXN, PYDC1, PYGB, PYGL, PYGM, PYGO2, QRSL1, QSOX2, QTRT1, RAB13, RAB26, RAB31, RAB34, RAB5B, RABGGTA, RABIF, RACGAP1, RAD51AP1, RAD54L2, RAD9A, RAD9B, RAE1, RAMP1, RANBP17, RAP2B, RAPGEF1, RAPGEF2, RAPGEFL1, RASAL3, RASD1, RASGRP3, RASL11A, RASSF2, RASSF4, RBM33, RBM42, RBM45, RBP1, RC3H1, RCL1, RELN, RERE, RERGL, RFTN1, RFX4, RGS14, RGS2, RGS5, RHBDD2, RHBDF1, RHBDL3, RHCG, RHOB, RHOBTB3, RHOC, RHOF, RHPN2, RIC8A, RIMS4, RIN1, RIPK1, RLBP1, RMDN3, RNASEH1, RND2, RNF10, RNF122, RNF125, RNF13, RNF150, RNF182, RNF185, RNF24, RNF31, RNF4, RNF40, RNPS1, ROBO3, RPA3, RPGR, RPL4, RPL8, RPP40, RPRD1B, RPRD2, RPS19, RPS2, RPS3, RPS4X, RPSA, RPTOR, RRAS2, RS1, RSAD1, RSAD2, RSPO3, RSRP1, RTF1, RTN4RL2, RUNDC1, RUNDC3A, RWDD2B, RYR2, S100A10, S100A16, S100A6, S100A8, S100A9, S1PR3, SAFB2, SAMD14, SAMD4B, SAMD5, SAMD9L, SAMHD1, SANBR, SAP130, SART1, SAT1, SCAMP5, SCARA3, SCIN, SCPEP1, SCRG1, SCRN3, SDC4, SDHA, SDK2, SDS, SDSL, SEC16A, SEC24D, SEC61A1, SEC63, SELE, SELP, SELPLG, SEMA3C, SEMA3D, SEMA3G, SEMA4B, SEMA4F, SENP7, SEPHS1, SEPHS2, SERPINA3, SERPINB1, SERPINB8, SERPINE1, SERPING1, SERPINH1, SERTAD1, SERTAD2, SERTM1, SESN2, SF3A2, SF3B2, SFR1, SGSH, SGSM1, SH2D1B, SH2D3C, SH3BGRL3, SH3BP5, SH3PXD2B, SH3TC1, SHC1, SHF, SHISA5, SHISA6, SHMT1, SIAE, SIDT1, SIDT2, SIGLEC1, SIK2, SIN3B, SIPA1L2, SIRAL1, SIRPA, SIRT6, SKI, SLA, SLAMF8, SLC10A4, SLC11A1, SLC12A1, SLC12A2, SLC14A1, SLC16A11, SLC16A6, SLC16A7, SLC16A8, SLC16A9, SLC17A7, SLC1A3, SLC1A4, SLC22A5, SLC25A12, SLC25A13, SLC25A18, SLC25A28, SLC25A38, SLC25A41, SLC25A42, SLC25A48, SLC26A11, SLC27A2, SLC27A3, SLC2A12, SLC2A3, SLC2A4RG, SLC31A1, SLC35A2, SLC35A5, SLC35H1, SLC38A5, SLC39A10, SLC39A12, SLC39A14, SLC39A8, SLC3A2, SLC41A1, SLC43A2, SLC44A2, SLC44A3, SLC4A11, SLC5A11, SLC67A1, SLC6A17, SLC6A6, SLC6A8, SLC7A2, SLC7A5, SLC9A2, SLC9A5, SLCO4C1, SLIT1, SLX4IP, SMAD1, SMARCD1, SMCO4, SMCR8, SMG6, SMO, SMOC1, SMOX, SMTN, SNAI2, SNIP1, SNPH, SNRNP200, SNRPB, SNRPN, SNTB2, SNTG2, SNX19, SNX33, SOCS3, SOD2, SOD3, SORBS1, SORCS1, SORCS3, SORT1, SOX9, SPARCL1, SPATA2, SPATA7, SPEN, SPESP1, SPINT2, SPOCK2, SPOCK3, SPPL2A, SPR, SPTAN1, SRPX2, SRSF9, SRXN1, SSBP3, SSH1, SSH2, ST8SIA4, ST8SIA6, STAC2, STAR, STARD10, STARD13, STARD3, STAT1, STAT3, STEAP4, STIL, STIM1, STK17B, STK26, STK35, STMN4, STOM, STON2, STOX2, STPG2, STRC, STXBP3, SUGP1, SULT1C4, SUPT5H, SUPT6H, SURF4, SUSD1, SUSD6, SUV39H1, SVEP1, SYN1, SYN2, SYN3, SYTL4, TACR2, TADA2B, TAF12, TAF1B, TAF3, TAGLN2, TAL1, TAP1, TAP2, TAS2R19, TBC1D12, TBC1D16, TBC1D24, TBC1D31, TBKBP1, TCF7, TCF7L2, TCTN1, TDRD7, TDRD9, TEAD1, TEF, TEKTIP1, TENM3, TENT5C, TERF2, TET1, TEX30, TFAP2E, TFCP2L1, TFE3, TFR2, TGFBI, TGFBR3, TGIF1, TGM1, TGM2, THBD, THBS1, THBS2, THNSL2, THRA, THSD7A, TIA1, TIMP1, TIMP3, TIMP4, TIPARP, TIPE3, TK2, TLCD1, TLCD3A, TLE1, TLE3, TLL1, TLN2, TLR2, TLR6, TMBIM1, TMBIM6, TMCC3, TMED8, TMEM100, TMEM126B, TMEM130, TMEM132A, TMEM132C, TMEM14B, TMEM17, TMEM176B, TMEM182, TMEM192, TMEM200C, TMEM204, TMEM209, TMEM233, TMEM268, TMEM273, TMEM41A, TMEM54, TMEM60, TMEM63C, TMEM9, TMEM94, TMEM98, TMLHE, TMT1B, TMTC1, TMTC4, TNFAIP2, TNFRSF10B, TNFRSF12A, TNFRSF1A, TNFSF10, TNFSF12, TNK1, TNPO3, TNR, TNS3, TOMM6, TOR1B, TOX4, TP53, TPD52L1, TPK1, TPRA1, TPRG1L, TPST1, TRAF3IP2, TRAF4, TRAF6, TRAP1, TRAPPC2, TRAPPC8, TRIB2, TRIB3, TRIM21, TRIM22, TRIM25, TRIM26, TRIM28, TRIM47, TRIM71, TRIM8, TRIM9, TRIO, TRIP11, TRMT10A, TRMT13, TRNP1, TRPC3, TRPM4, TSC22D1, TSC22D3, TSHZ2, TSKU, TSPAN12, TSPAN14, TSPAN18, TSPAN6, TSPAN7, TSPAN8, TSPYL2, TSR2, TTC12, TTC19, TTC38, TTC39C, TUB, TUBB2B, TUBB6, TUBGCP4, TUFM, TUFT1, TUSC1, TUT1, TXNIP, TXNL4B, TYMP, TYRO3, UBAP1, UBAP2L, UBC, UBE2H, UBE2J2, UBE2L6, UBE2M, UBXN11, UFM1, UGT8, ULK1, UNC119B, UNC13C, UNC93B1, UNG, UPF1, UPF2, UQCC2, URGCP, UROS, USP11, USP18, USP20, USP27X, USP42, USP6NL, UTRN, VAMP5, VANGL2, VASH2, VASN, VAT1L, VCL, VDR, VIP, VIT, VLDLR, VPS13D, VPS37B, VPS39, VPS4A, VSIG10L, VWA5A, VWF, WASF2, WBP2, WDPCP, WDR1, WDR37, WDR59, WDR5B, WDR6, WDR64, WDR97, WEE1, WFIKKN1, WFS1, WIPF3, WIPI1, WLS, WNT7A, WNT9A, WSB1, XPO6, XRCC4, YBX3, YKT6, YPEL3, YPEL4, YTHDF1, YY2, ZBBX, ZBTB16, ZBTB4, ZBTB43, ZBTB8B, ZC3H12C, ZC3HAV1, ZDHHC12, ZDHHC18, ZER1, ZFP14, ZFP30, ZFP36, ZFP36L2, ZFTA, ZFYVE16, ZFYVE21, ZFYVE27, ZFYVE28, ZHX3, ZIM2, ZMIZ1, ZNF134, ZNF135, ZNF143, ZNF180, ZNF185, ZNF256, ZNF263, ZNF274, ZNF275, ZNF280C, ZNF284, ZNF285, ZNF337, ZNF33A, ZNF33B, ZNF354A, ZNF395, ZNF398, ZNF404, ZNF415, ZNF429, ZNF433, ZNF442, ZNF446, ZNF491, ZNF516, ZNF525, ZNF552, ZNF559, ZNF582, ZNF616, ZNF623, ZNF624, ZNF675, ZNF718, ZNF727, ZNF746, ZNF747, ZNF783, ZNF804A, ZNF827, ZNF831, ZNF843, ZNF853, ZNFX1, ZNRF3, ZSCAN18, ZSCAN29, ZSCAN31, ZYX, ZZEF1

Column: 41380_2024_2719_MOESM3_ESM.xlsx-10_PFC_String_interactions-node1; 41380_2024_2719_MOESM3_ESM.xlsx-10_PFC_String_interactions-node2
Genes (1851): A2M, A4GALT, AACS, AAMP, ABCA12, ABCC12, ABCD1, ABCD4, ABCG2, ABHD12, ABHD12B, ABHD15, ABHD2, ABHD4, ABL2, ACAA1, ACAA2, ACACB, ACADS, ACADVL, ACAP1, ACHE, ACKR1, ACO1, ACOX3, ACP2, ACSL5, ACTA1, ACTB, ACTG1, ACVR1B, ACVR2B, ACVRL1, ADAM19, ADAM9, ADAMTS5, ADAMTS9, ADAMTSL4, ADAR, ADCY2, ADCY3, ADCY7, ADCYAP1, ADCYAP1R1, ADD1, ADGRG1, ADHFE1, ADIRF, ADM, ADO, ADPRHL1, ADRA1A, ADRB1, ADRM1, AFAP1L2, AFDN, AGFG2, AGPAT2, AGPAT3, AGT, AGTRAP, AHCTF1, AHCYL1, AHDC1, AIFM2, AK8, AKAP13, AKAP8, AKAP8L, AKR1C2, ALCAM, ALDH1A1, ALDH1L1, ALDH3A2, ALDH4A1, ALDH9A1, ALG1, ALKBH3, ALOX12B, ALOXE3, ALPL, AMY2B, ANAPC7, ANGPTL2, ANGPTL4, ANKRD16, ANKRD33B, ANKRD54, ANKRD55, ANLN, ANXA2, AOAH, AP1S1, AP1S2, AP2A1, AP2B1, APBB2, APLNR, APOC1, APOL1, APOL6, AQP4, AR, ARAP3, ARF1, ARFRP1, ARHGAP22, ARHGAP26, ARHGEF17, ARHGEF25, ARHGEF3, ARID5A, ARID5B, ARNT2, ARPP19, ARRDC3, ARSG, ARSJ, ART3, ASAP3, ASB3, ASCL1, ASIC2, ASIC3, ASTN1, ATAT1, ATF5, ATG13, ATG9A, ATIC, ATN1, ATOH8, ATOX1, ATP10B, ATP1B2, ATP2B4, ATP6AP1, ATP6V0A1, ATP7B, ATXN1L, AURKC, AVL9, AVPI1, AZGP1, B3GAT3, B3GNT9, B4GALT3, B4GALT4, BAG3, BAIAP2, BAP1, BARD1, BBS10, BBS2, BCAP31, BCAR3, BCHE, BCL2, BCL2A1, BCL2L1, BCL2L13, BCL6, BCL7A, BCL9, BCR, BDKRB2, BEND6, BEND7, BEST3, BET1L, BHLHE22, BHMT2, BIN3, BIRC3, BLCAP, BLNK, BLOC1S3, BMP8A, BOC, BRD4, BRF1, BRF2, BRPF1, BSDC1, BSG, BTBD6, BTN2A2, C12orf76, C14orf119, C16orf89, C1D, C1QB, C1QC, C1QL1, C1QL3, C1R, C1S, C1orf115, C21orf91, C2CD2, C3orf70, C4orf33, C5AR1, C6orf89, C7, C7orf25, C8orf58, CA11, CA12, CA14, CA2, CAAP1, CABLES1, CACHD1, CACNA1C, CACNA1S, CACNA2D3, CADM1, CADM3, CALCOCO2, CALY, CAMK1G, CAMK2D, CAMK4, CAMKK1, CAPG, CAPN3, CAPN5, CARD11, CARD19, CARM1, CARMIL2, CARTPT, CASKIN2, CASZ1, CAV1, CBFB, CBLN1, CBX4, CBX7, CCDC110, CCDC125, CCDC141, CCDC3, CCDC50, CCDC6, CCDC88C, CCDC90B, CCL2, CCNB3, CCND1, CCND3, CCNE2, CCNF, CD109, CD151, CD163, CD24, CD40, CD44, CD81, CD83, CD93, CD99L2, CDC25A, CDC42BPB, CDC7, CDCA7L, CDH18, CDH3, CDH5, CDHR1, CDK11B, CDK2, CDK2AP1, CDK9, CDKN1A, CDYL2, CEACAM19, CEBPB, CEBPD, CELF6, CES4A, CETP, CFAP184, CFAP52, CFTR, CHAF1B, CHD2, CHDH, CHERP, CHI3L1, CHI3L2, CHID1, CHLSN, CHML, CHMP1A, CHPF, CHRDL1, CHRNA7, CHST1, CHST11, CHST15, CHST3, CHSY1, CHTF8, CIB2, CIRBP, CITED4, CKAP4, CLASP1, CLCA4, CLDN15, CLDN20, CLDN5, CLEC16A, CLEC2D, CLEC7A, CLIP1, CLK1, CLK4, CLMP, CLPTM1, CLSTN1, CLSTN2, CLU, CLUH, CLXN, CMIP, CMPK2, CMTR2, CNN3, CNOT12, CNTN4, CNTNAP3, CNTNAP4, COBLL1, COL20A1, COL23A1, COL4A1, COL4A2, COL6A1, COL7A1, COL9A1, COMMD10, COMMD8, COMT, COPS7A, COPZ2, COQ2, CORO1C, CORT, COTL1, CP, CPE, CPED1, CPNE1, CPNE3, CPNE5, CPNE7, CPSF4, CPSF7, CPVL, CPZ, CREB1, CREB3L1, CRH, CRIM1, CRISPLD1, CRISPLD2, CRY2, CRYZL1, CSF3, CSGALNACT1, CSNK2A2, CSRNP1, CSRNP2, CST7, CSTB, CTDNEP1, CTIF, CTSA, CTSD, CTSH, CTSZ, CXCL12, CXCL14, CYB5R1, CYB5R3, CYFIP2, CYGB, CYP11A1, CYP4Z1, CYSLTR1, CYYR1, DAG1, DAGLB, DAPK1, DAPK3, DCAF12, DCBLD1, DCDC1, DCP1A, DCTN5, DCXR, DDB1, DDI2, DDR1, DDX28, DDX41, DDX42, DDX6, DEAF1, DENND2B, DEPDC7, DGCR2, DGKD, DGKG, DGKQ, DHRS3, DHX38, DIO3, DIRAS3, DISP2, DKK3, DLST, DMGDH, DMKN, DMTN, DNAH9, DNAJA4, DNAJB1, DNAJC13, DNAJC15, DNAJC5, DNASE1L1, DNM1, DNMBP, DNMT3B, DNPEP, DOC2A, DOCK10, DOCK3, DORIP1, DPP6, DPYS, DPYSL5, DRAM1, DRC2, DRD4, DRD5, DTNA, DUOX1, DUSP14, DUSP15, DUSP26, DUSP5, DYRK3, DYSF, DZIP1, EARS2, ECE1, ECHDC3, ECI2, ECT2, EDC4, EDIL3, EDN1, EDN3, EEF1D, EEF1E1, EEF2K, EEPD1, EFNA5, EFTUD2, EGR4, EHD3, EIF1, EIF1AD, EIF2AK2, EIF2AK3, EIF4EBP2, EIF4ENIF1, ELK1, ELMO2, ELOVL3, EMCN, EMD, EML3, EMP1, EMP3, ENDOU, ENGASE, ENO1, ENOPH1, ENPEP, ENPP2, ENPP6, ENTPD1, ENTPD6, ENTREP2, EPB41L2, EPCAM, EPHA2, EPHX1, EPS15L1, ERAL1, ERBB2, ERGIC3, ERMP1, ERO1B, ERRFI1, ESRRG, ETNK1, ETNPPL, ETV3, EVA1C, EVI2A, EXO1, EXOC8, EXPH5, EXT1, EXTL2, EXTL3, EYA4, F11R, F12, F13A1, F2R, F2RL1, F3, FA2H, FABP5, FADS3, FAHD2B, FAIM2, FAM107A, FAM167A, FAM184A, FAM20C, FAM78A, FAR1, FARP1, FAS, FBLN5, FBN3, FBXL14, FBXO15, FBXO21, FBXO31, FBXW4, FCGR1A, FCHSD1, FCHSD2, FGF2, FGFR1, FHIP1A, FHL1, FHL3, FILIP1L, FKBP11, FKBP5, FKRP, FLI1, FLOT1, FLT4, FLYWCH1, FMNL2, FMNL3, FNDC3B, FNDC9, FNTA, FOSB, FOSL1, FOSL2, FOXN2, FOXO3, FOXQ1, FPGS, FPR1, FPR2, FPR3, FREM1, FREM3, FRK, FRMPD2, FSTL3, FTH1, FTL, FURIN, FXYD6, FYN, FZD5, FZD6, FZD7, GABRB1, GABRE, GADD45A, GADD45B, GADD45G, GALK1, GALNT16, GALNT18, GAN, GAR1, GASK1A, GBF1, GBP4, GCC1, GCDH, GCHFR, GCK, GCNT2, GDE1, GDF10, GEMIN4, GET4, GFAP, GFOD1, GFPT2, GFRA1, GGA2, GGT5, GGT7, GID8, GIN1, GIT1, GJA4, GJB1, GJC1, GLA, GLCE, GLP2R, GLRX, GLTP, GMNN, GMPR, GNA12, GNA14, GNAI2, GNB1L, GNB2, GOLGA3, GOLT1A, GPATCH3, GPCPD1, GPI, GPN2, GPR107, GPR150, GPR27, GPR35, GPR4, GPR68, GPR75, GPR85, GPR88, GPRC5A, GPRC5C, GPRIN1, GPX3, GRAMD1C, GREM1, GRIA1, GRID2IP, GRIK1, GRIPAP1, GRM4, GRM5, GRM8, GTF2E1, GTF2F1, GTF2IRD1, GTF3C1, GTPBP1, GULP1, GXYLT2, GYG1, H1-0, H2AC20, H2AC21, H2AC6, H2AJ, H2AX, H3C4, H3C7, H6PD, HABP4, HAPLN1, HARS2, HCN4, HCRTR2, HCST, HDAC3, HDAC7, HDAC9, HDHD2, HELQ, HELZ2, HEMGN, HEPACAM, HERC5, HEY2, HEYL, HGS, HHATL, HIF1AN, HIF3A, HILPDA, HLA-B, HLTF, HM13, HMCES, HMCN1, HMGB2, HMGB3, HMGN2, HMOX1, HNMT, HOMER3, HOXD1, HPGD, HS3ST2, HS3ST4, HSD11B1, HSDL2, HSF1, HSF4, HSPA6, HSPB1, HSPB8, HTR5A, HYAL2, ICAM1, ICAM5, IDS, IFFO2, IFI27L1, IFI35, IFI6, IFITM1, IFITM2, IFITM3, IFT54, IGF2R, IGFBP4, IGFBP7, IGSF9B, IKBKB, IL11, IL12RB2, IL17RB, IL17RC, IL18R1, IL1B, IL1R1, IL1R2, IL33R, IL36R, IL4R, ILKAP, ILRUN, IMPDH2, IMPG1, INHA, INHBA, INSIG1, INSYN2A, INTS10, IP6K1, IPPK, IQGAP3, IRAG1, IRAK3, IRF1, IRF2BPL, IRF9, IRS2, ISG15, ISG20L2, ISLR, ISLR2, ITGA5, ITGAL, ITGB3, ITGB4, ITIH5, ITM2C, ITPKB, ITPKC, IVD, IVNS1ABP, JADE3, JAK3, JAM2, JARID2, JKAMP, JPH4, JUN, KANK4, KCNG2, KCNJ10, KCNJ14, KCNJ16, KCNK10, KCNK6, KCNMB4, KCNN3, KCNQ3, KCTD10, KCTD13, KCTD2, KDELR1, KDELR3, KDM4B, KDM5A, KDM5C, KIAA0040, KIAA0319, KIAA0319L, KIAA0513, KIAA1614, KIAA2013, KIF15, KIF19, KIF25, KISS1R, KIT, KLF11, KLHDC1, KLHDC4, KLHL36, KLHL4, KLHL5, KLK10, KLK6, KLK7, KLKB1, KMO, KNCN, KPNA6, KTI12, LACTB2, LAMA5, LAMC1, LANCL3, LARP7, LATS2, LAYN, LDAH, LDHC, LDHD, LDOC1, LEF1, LETM2, LETMD1, LGI3, LGI4, LHFPL4, LIMK2, LIPA, LIPC, LMAN2, LMF1, LMNA, LMNB1, LONRF3, LOXL2, LPAR6, LPIN1, LPIN3, LPL, LRG1, LRP10, LRP2, LRPAP1, LRRC10B, LRRC17, LRRC39, LRRC3B, LRRC8A, LRRC8C, LRTOMT, LSM10, LTB4R, LTBP3, LTBR, LUM, LY6H, LYAR, LYPD6, LYRM9, LZIC, LZTS3, MACROH2A1, MAD2L2, MAGEL2, MAGI2, MAMLD1, MANEA, MAOA, MAOB, MAP1S, MAP2K3, MAP2K5, MAP3K1, MAP3K3, MAP3K4, MAP3K6, MAP6D1, MAPK3, MAPK4, MAPK8IP3, MAPKAPK2, MAPRE3, MARK4, MATN3, MBD1, MBOAT1, MBTPS1, MC1R, MCCC2, MCHR2, MCL1, MCM3AP, MCTP1, MDC1, MDFIC, MDK, ME3, MED24, MED29, MEGF11, MEP1B, MERTK, METAP1D, METRNL, METTL4, MEX3A, MFHAS1, MGAM, MGST1, MICAL2, MICU2, MID1, MIDEAS, MIDN, MIIP, MKI67, MKLN1, MKNK2, MKRN2, MMD2, MMP19, MMP24, MMP9, MOCS1, MOSPD2, MPC1, MPHOSPH9, MPP3, MPPED2, MPZL2, MR1, MRAS, MSC, MSI2, MSN, MT1A, MT1E, MT1G, MT1M, MT1X, MT2A, MT3, MTA2, MTCL2, MTHFD2, MTMR1, MTMR3, MTSS1, MUC1, MUC20, MX2, MXD1, MYBBP1A, MYBPHL, MYC, MYCT1, MYLK4, MYO1B, MYO1D, MYO1G, MYOZ2, MYRIP, N4BP1, NAAA, NAGPA, NAMPT, NARS2, NAT10, NAXD, NCAM1, NCDN, NCF2, NDUFB4, NDUFS5, NEBL, NECAP2, NECTIN2, NEDD4L, NEDD9, NEK2, NEK5, NEK6, NELFB, NFASC, NFE2L1, NHLH2, NID1, NIM1K, NIPSNAP3A, NISCH, NLE1, NLGN2, NME5, NMNAT2, NMT1, NNMT, NOA1, NOCT, NOL11, NOL3, NOMO2, NOP14, NOP58, NOS1AP, NOSTRIN, NOTCH2, NOX4, NPAS4, NPDC1, NPEPL1, NPL, NPLOC4, NPNT, NPPC, NPTX1, NPTX2, NPY5R, NR3C1, NRAP, NRP1, NRSN1, NSFL1C, NSMCE4A, NT5C3B, NT5DC1, NT5DC3, NTN5, NTRK2, NTSR2, NUDCD3, NUDT11, NUDT12, NUDT16, NUDT17, NUDT5, NUFIP2, NUP188, NUP210L, NUP85, NUPR1, NXN, OAF, OAS1, OAS3, ODAD3, ODC1, OGA, OGDH, OMG, OPHN1, ORMDL3, OSMR, OSTN, OTOGL, OTOS, OTUD3, OVCH1, OXCT2, OXGR1, OXTR, P2RY13, P2RY2, P3H4, P4HA2, P4HB, PABPC4, PACC1, PACS1, PAK5, PARD3, PARL, PARP12, PARP9, PARVB, PBXIP1, PCBD1, PCBP2, PCBP3, PCCB, PCDH1, PCDH11X, PCDHGA3, PCDHGA4, PCDHGA9, PCK2, PCNX3, PCSK6, PCSK7, PCTP, PDE11A, PDE12, PDE3B, PDGFD, PDK4, PDLIM1, PDLIM4, PDPR, PDXK, PDYN, PEA15, PECAM1, PER1, PEX11A, PEX6, PFKFB4, PGAP3, PGM5, PGS1, PHC2, PHF19, PHLDA3, PI15, PI4KB, PIANP, PID1, PIEZO2, PIGP, PIGS, PIGZ, PIK3C2G, PIK3IP1, PIM1, PIM2, PIM3, PIP5K1A, PIP5K1B, PITPNC1, PKD2L1, PKIA, PKN1, PKP1, PLA1A, PLA2G15, PLA2G4A, PLA2G4C, PLAAT1, PLAAT4, PLAGL2, PLCD1, PLCD3, PLCD4, PLCE1, PLCXD2, PLD1, PLD5, PLEC, PLEKHM3, PLEKHO1, PLIN2, PLIN5, PLOD1, PLOD2, PLP1, PLS1, PLS3, PLSCR1, PLSCR4, PLTP, PLXNB2, PMAIP1, PML, PMM2, PMP2, PMPCA, PMVK, PNCK, PNMA6A, PNP, PNPLA2, PNPLA4, PNPLA5, PODXL2, POLR1D, POLR2M, POLR3A, POLR3B, POMGNT2, POPDC1, PPDPF, PPEF1, PPFIBP2, PPM1J, PPM1K, PPM1M, PPP1R13B, PPP1R15A, PPP1R1B, PPP1R26, PPP2R1A, PPP2R5B, PRCC, PRCP, PRDM8, PRELP, PRICKLE2, PRIM2, PRKAG2, PRKAR1B, PRKD1, PRKX, PRLHR, PROCA1, PRODH, PROKR2, PROM1, PRPF19, PRPF31, PRR5L, PRX, PSAP, PSMD2, PSMD4, PSME4, PSMF1, PTCHD1, PTDSS1, PTGER3, PTGS2, PTH1R, PTK2B, PTP4A3, PTPMT1, PTPN1, PTPN18, PTPN3, PTPN5, PTPN7, PTPN9, PTPRB, PTPRN, PTPRQ, PTPRT, PTPRU, PTTG1IP, PURB, PUS10, PVR, PXN, PYDC1, PYGB, PYGL, PYGM, PYGO2, QRSL1, QSOX2, QTRT1, RAB13, RAB31, RAB34, RAB5B, RABGGTA, RABIF, RACGAP1, RAD51AP1, RAD54L2, RAD9A, RAD9B, RAE1, RAMP1, RANBP17, RAP2B, RAPGEF1, RAPGEF2, RAPGEFL1, RASAL3, RASD1, RASGRP3, RASL11A, RASSF2, RASSF4, RBM33, RBM42, RBM45, RBP1, RC3H1, RCL1, RELN, RERE, RERGL, RFTN1, RGS14, RGS2, RGS5, RHBDD2, RHBDF1, RHBDL3, RHCG, RHOB, RHOBTB3, RHOC, RHOF, RHPN2, RIC8A, RIMS4, RIN1, RIPK1, RLBP1, RMDN3, RNASEH1, RND2, RNF10, RNF122, RNF125, RNF13, RNF150, RNF182, RNF185, RNF24, RNF31, RNF4, RNF40, RNPS1, ROBO3, RPA3, RPGR, RPL4, RPL8, RPP40, RPRD1B, RPRD2, RPS19, RPS2, RPS3, RPS4X, RPSA, RPTOR, RRAS2, RS1, RSAD1, RSAD2, RSPO3, RSRP1, RTF1, RTN4RL2, RUNDC1, RUNDC3A, RWDD2B, RYR2, S100A10, S100A16, S100A6, S100A8, S100A9, S1PR3, SAFB2, SAMD14, SAMD4B, SAMD5, SAMD9L, SAMHD1, SANBR, SAP130, SART1, SAT1, SCAMP5, SCARA3, SCIN, SCPEP1, SCRG1, SCRN3, SDC4, SDHA, SDK2, SDS, SDSL, SEC16A, SEC24D, SEC61A1, SEC63, SELE, SELP, SELPLG, SEMA3C, SEMA3D, SEMA3G, SEMA4B, SEMA4F, SENP7, SEPHS1, SEPHS2, SERPINA3, SERPINB1, SERPINB8, SERPINE1, SERPING1, SERPINH1, SERTAD2, SERTM1, SESN2, SF3A2, SF3B2, SFR1, SGSH, SGSM1, SH2D1B, SH2D3C, SH3BGRL3, SH3BP5, SH3PXD2B, SHC1, SHF, SHISA5, SHISA6, SHMT1, SIAE, SIDT1, SIGLEC1, SIK2, SIN3B, SIPA1L2, SIRAL1, SIRPA, SIRT6, SKI, SLA, SLAMF8, SLC10A4, SLC11A1, SLC12A1, SLC12A2, SLC14A1, SLC16A11, SLC16A6, SLC16A7, SLC16A8, SLC16A9, SLC17A7, SLC1A3, SLC1A4, SLC22A5, SLC25A12, SLC25A18, SLC25A28, SLC25A38, SLC25A41, SLC25A42, SLC25A48, SLC26A11, SLC27A2, SLC27A3, SLC2A12, SLC2A3, SLC2A4RG, SLC31A1, SLC35A2, SLC35A5, SLC35H1, SLC38A5, SLC39A10, SLC39A12, SLC39A14, SLC39A8, SLC3A2, SLC41A1, SLC43A2, SLC44A2, SLC4A11, SLC5A11, SLC67A1, SLC6A17, SLC6A6, SLC6A8, SLC7A2, SLC7A5, SLC9A2, SLC9A5, SLCO4C1, SLIT1, SLX4IP, SMAD1, SMARCD1, SMCO4, SMCR8, SMG6, SMO, SMOC1, SMOX, SMTN, SNAI2, SNIP1, SNPH, SNRNP200, SNRPB, SNRPN, SNTB2, SNTG2, SNX19, SNX33, SOCS3, SOD2, SOD3, SORBS1, SORCS1, SORCS3, SORT1, SOX9, SPARCL1, SPATA2, SPATA7, SPEN, SPINT2, SPOCK2, SPOCK3, SPPL2A, SPR, SPTAN1, SRPX2, SRSF9, SRXN1, SSBP3, SSH1, SSH2, ST8SIA4, ST8SIA6, STAC2, STAR, STARD10, STARD13, STARD3, STAT1, STAT3, STEAP4, STIL, STIM1, STK17B, STK26, STK35, STMN4, STOM, STON2, STOX2, STPG2, STRC, STXBP3, SUGP1, SULT1C4, SUPT5H, SUPT6H, SURF4, SUSD1, SUV39H1, SVEP1, SYN1, SYN2, SYN3, SYTL4, TACR2, TADA2B, TAF12, TAF1B, TAF3, TAGLN2, TAL1, TAP1, TAP2, TAS2R19, TBC1D12, TBC1D16, TBC1D24, TBC1D31, TBKBP1, TCF7, TCF7L2, TCTN1, TDRD7, TDRD9, TEAD1, TEF, TENM3, TENT5C, TERF2, TET1, TEX30, TFAP2E, TFCP2L1, TFE3, TFR2, TGFBI, TGFBR3, TGIF1, TGM1, TGM2, THBD, THBS1, THBS2, THNSL2, THRA, THSD7A, TIA1, TIMP1, TIMP3, TIMP4, TIPARP, TIPE3, TK2, TLCD1, TLCD3A, TLE1, TLE3, TLL1, TLN2, TLR2, TLR6, TMBIM1, TMBIM6, TMCC3, TMED8, TMEM100, TMEM126B, TMEM130, TMEM132A, TMEM132C, TMEM14B, TMEM17, TMEM176B, TMEM182, TMEM200C, TMEM204, TMEM209, TMEM54, TMEM60, TMEM63C, TMEM9, TMEM94, TMEM98, TMLHE, TMT1B, TMTC1, TMTC4, TNFAIP2, TNFRSF10B, TNFRSF12A, TNFRSF1A, TNFSF10, TNFSF12, TNPO3, TNR, TNS3, TOMM6, TOR1B, TOX4, TP53, TPD52L1, TPK1, TPRA1, TPRG1L, TPST1, TRAF3IP2, TRAF4, TRAF6, TRAP1, TRAPPC2, TRAPPC8, TRIB2, TRIB3, TRIM21, TRIM22, TRIM25, TRIM26, TRIM28, TRIM47, TRIM71, TRIM8, TRIM9, TRIO, TRIP11, TRMT10A, TRMT13, TRNP1, TRPC3, TRPM4, TSC22D1, TSC22D3, TSHZ2, TSKU, TSPAN12, TSPAN14, TSPAN18, TSPAN6, TSPAN7, TSPAN8, TSPYL2, TSR2, TTC12, TTC19, TTC38, TUB, TUBB2B, TUBB6, TUBGCP4, TUFM, TUFT1, TUSC1, TUT1, TXNIP, TXNL4B, TYMP, TYRO3, UBAP1, UBAP2L, UBC, UBE2H, UBE2J2, UBE2L6, UBE2M, UBXN11, UFM1, UGT8, ULK1, UNC119B, UNC13C, UNC93B1, UNG, UPF1, UPF2, UQCC2, UROS, USP11, USP18, USP20, USP27X, USP42, USP6NL, UTRN, VAMP5, VANGL2, VASH2, VASN, VAT1L, VCL, VDR, VIP, VLDLR, VPS13D, VPS37B, VPS39, VPS4A, VSIG10L, VWA5A, VWF, WASF2, WBP2, WDPCP, WDR1, WDR37, WDR59, WDR5B, WDR6, WDR64, WDR97, WEE1, WFIKKN1, WFS1, WIPF3, WIPI1, WLS, WNT7A, WNT9A, WSB1, XPO6, XRCC4, YBX3, YKT6, YPEL3, YPEL4, YTHDF1, YY2, ZBBX, ZBTB16, ZBTB4, ZBTB43, ZC3H12C, ZC3HAV1, ZDHHC12, ZDHHC18, ZER1, ZFP30, ZFP36, ZFP36L2, ZFTA, ZFYVE16, ZFYVE21, ZFYVE27, ZFYVE28, ZHX3, ZIM2, ZMIZ1, ZNF134, ZNF135, ZNF143, ZNF185, ZNF263, ZNF274, ZNF280C, ZNF285, ZNF33A, ZNF354A, ZNF395, ZNF398, ZNF404, ZNF442, ZNF446, ZNF491, ZNF516, ZNF559, ZNF675, ZNF746, ZNF783, ZNF804A, ZNF827, ZNF831, ZNF853, ZNFX1, ZNRF3, ZSCAN29, ZSCAN31, ZYX, ZZEF1
